Paper: PMC7517826 (part 4 of 13)
Gene lists read by software from the paper's tables and supplementary files (Rummagene). Names were converted to human gene symbols, whatever the organism studied; row order is not kept.

Column: 13045_2020_941_MOESM14_ESM.xlsx-P11-gene
Caption: BMMCs. We used Microwell-seq on three healthy donors and established the analysis pipeline (Fig. S**1**)  Additional file 14: Table S1. Marker genes of individual t-SNE map
Genes (1844): ACAT1, STAT3, SGMS1, GOLGA7, CD55, PPT2, NHERF1, GYPA, ETFB, ARF1, HINT1, LBR, NACA, SPCS3, ITGAE, PCYT1A, CETN3, CPNE3, MPC1, MRPL55, ZDHHC12, CD24, RPL7L1, RSL1D1, RWDD1, SEC61A1, BEX1, CKAP2, NPTN, PDCD5, COX8A, NDUFAF6, CMTM6, JCHAIN, ACBD5, OSGEP, OTULINL, RPLP0, ANXA11, UBR4, RAB5IF, IL1R2, CNIH4, RPF1, REEP5, TXNIP, CD34, COL17A1, PRDX4, LYL1, EID1, COX6B1, RPS28, APOBEC3C, VAT1, CD37, AURKAIP1, FANCL, KLRD1, PXK, UQCRH, TUBA1B, PRDX6, PKM, PDAP1, TENT5A, ERH, PPIA, CASP3, NUCLEOLIN, AIF1, LRPAP1, NIPSNAP3A, CCNB1, STXBP5, CST7, SOD2, MYL6, UBE2G1, COP1, PDIA3, PCLAF, RPL23A, MTRES1, NUP188, GMFG, VLDLR, CST3, RUVBL1, FGR, PPA1, ZEB2, SDF2L1, SMARCA2, FCER1A, SNRPC, SNRPD3, ZNF487, RPS21, NDUFB3, DNAJB6, TUBA1A, YIF1B, SNRPG, SNX2, CAPNS1, FAH, DNPH1, TIMM17A, RAN, PSMG4, LIMS1, TMEM50B, PRMT1, CD99, SLIRP, CCT7, ROGDI, LY6E, DCTN6, POLE4, COMT, GNB2, ETV6, MMP9, SLPI, MRPS33, AHNAK, GNG5, MNDA, SERPINB1, PYCARD, PRDX1, G0S2, HMGN2, VNN2, TSLIG1, SRSF5, IFIT2, RSAD2, CCL4, GSTM3, DUSP1, SLC7A6, CCDC167, EIF6, ALOX5, IFI6, AGTRAP, SPCS1, GAPVD1, IFI27L2, FAM174C, KIT, GPI, FBXL5, ERLEC1, H3-3A, PPP1R14B, BNIP2, PPP1R12A, MAGEH1, CDKN1B, ICAM3, DAZAP2, RPS27A, MYL12B, NCF4, IFT43, CCNB2, DENND10, WBP2, CD177, SRGN, MTHFD1, P2RY13, PA2G4, PTPN6, VDAC2, NPW, SLC25A4, EXOSC5, FKBP2, PIK3IP1, MT-CO1, RPL22, RPS10, SNX3, CCT5, TM9SF2, R3HDM2, HMGB1, RNF130, ARCN1, ANP32E, TMPO, ATP5F1A, ACAP1, DEPTOR, NCDN, SP110, IFI44, MYO1F, OGA, GSTP1, SPON2, CCNDBP1, MRPL48, GYG1, PPA2, CD96, SHISA5, FLOT1, RALA, ROMO1, BARD1, TMEM71, TSEN34, ATG3, PNMT, COMMD7, CD63, SOX4, MPG, SCCPDH, UBE2D1, CYB5R3, FEN1, CD2, SPN, STMN3, CLNS1A, METTL26, PRSS57, SELENOW, CASP1, RPL9, RPS12, PSME1, PSMD4, UBE2A, PRRG4, ITGB1BP1, PIGF, SKA2, DSTN, SRSF1, FNBP1, PIM1, METTL22, STOM, CD52, IL10RB, PPP4C, LTAP1, TRAM1, GRN, NDUFAF8, MT-ND1, VAMP1, MGMT, TCEAL8, EIF1B, ELOVL5, B2M, MRPS18C, SNRPD2, ATF7IP2, SPAG7, MT-ND2, LARP7, LCP1, DDX1, CEACAM8, UGCG, HSP90B1, CFAP20, DCTN2, GOT2, RAB11A, MED7, HMGN1, AZIN1, MRPL42, ALOX15, HPGDS, NDFIP1, STX4, COX5A, RFC4, WDR82, PILRA, MT-CO3, SDCBP, EHD1, PHF20L1, SEC11A, ARRB2, YBX3, RNASE2, RPL3, UBE2L6, TPRKB, SPARC, AK6, TYROBP, GPM6B, MX2, LRP10, APEX1, NUCKS1, CAPZA2, NCOR2, ELP5, H2AZ2, LY96, RAB32, TIMCC, CCT2, EIF4EBP1, TWF2, MAD2L2, CDCA3, GYPC, SSR4, BZW2, SNAPIN, RPS14, RPL7A, CTSD, BRD4, NME4, MKNK2, PRPF40A, RPL6, DCP1A, NUP37, SRSF8, NOPCHAP1, CENPH, TRIM22, SFT2D1, DPH3, LENG1, MPP1, MIIP, ERG, HSPA1A, TSPO, GTF2B, NOP10, PRTN3, PFDN5, UNC50, PUM2, SNAPC2, SCAMP2, UMPS, HCK, METTL14, HMOX2, CCND3, RPL24, CS, WAS, SMIM24, ZFP36, RIPOR2, PNP, PRELID1, DYNLT1, GRHPR, CDC26, MAGED2, ACTB, SIVA1, PPP2R5C, PRF1, BCL2L1, SYNGR2, RPL14, ORC4, BPGM, IMPDH2, DDT, RGS19, WIPF2, FTL, UBB, MTCH1, LST1, SLC75A1, IRF3, NPC2, PABPN1, BCLAF1, S100A10, PFKL, RHAG, INIP, TIMM13, ACTN1, MED29, IL32, SAFB, DBNL, PRDX3, ARL8B, EZH2, COMMD3, GET1, HSD17B12, RPS2, SMIM3, PTTG1IP, RPS25, NMI, GNS, LYSET, RPL41, FOS, S100P, SRRT, CD27, LDHB, ATP5ME, FDX1, RAB4A, HNRNPA3, SELPLG, CALM2, RPL37A, PGD, ANXA1, CGGBP1, RAP1A, IDH2, MAT2A, IRAK3, SMS, RALB, FAM162A, SPG21, SRM, ANAPC15, MTRFR, MRPL3, PRAM1, RNF24, REXO2, MAPKAPK3, NPR3, ATP5F1C, LAT2, H3-3B, AP3S1, DNAJB1, RNF149, MED28, RGS1, SERF2, ALDOA, BSG, LCN2, PFDN4, TNFSF13B, EEF1AKMT2, MFNG, STOML2, SPINK4, MRPL58, ADSL, TMEM14C, BST2, CCL5, SPAG4, GPR84, AP1B1, RUVBL2, LAIR1, GPSM3, C5AR1, HAT1, RBCK1, SET, KMT2B, MZB1, NICOL1, GLIPR2, POMP, KDELR2, SELENOS, GNG2, AKT1S1, COX7A2, MT-ND4, CLEC2B, TPP1, MCRIP1, TAF11, URM1, MT-ATP6, IRF1, HLA-A, MND1, DDAH2, DCTPP1, ZRANB2, RPL31, IPO7, UBC, RPS3A, RPS15A, TMEM87A, CYTIP, CFP, SH3BGRL3, SYVN1, RBM5, FRMD8, ADIPOR1, NT5DC1, NCOA7, FCGRT, CD79A, CLEC11A, GOSR2, RPUSD1, SMDT1, CTNNBL1, CHMP2A, MRPL40, SAT1, STX10, RNF145, LUC7L3, UBE3A, ANAPC11, TMEM123, STMP1, INO80C, RPL26, AHSA1, NSFL1C, PDCD4, MORF4L2, MRPL17, APP, IRF2BP2, TRIT1, HMGN3, GLUL, TNFSF10, OSTF1, TPPP3, CORO1A, LILRB3, ORMDL2, FIG4, TUFM, BID, PUS1, MGST2, MPDU1, TUBB, PRAME, CMTM3, NDUFA6, ZNF22, RGP1, CNOT8, RPS6, CDCA7L, SNRPF, GDF11, RPL34, G3BP1, CBX5, YWHAQ, CXCR2, LILRA2, HAUS1, SRSF3, RTRAF, GDE1, RPSA, SNRPB, SCPEP1, NBDY, TOLLIP, IQGAP2, SEC14L1, CSRP2, KMT2C, PSMD14, HK1, CHI3L1, PRDX2, GAPDH, HNRNPA1, FFAR2, PRMT2, PBXIP1, LSM5, RPS19, LSM10, NAB1, GSN, RPS27, SPC25, IER3, ABRACL, TARS1, NUCB2, IDI1, RPS18, RPL15, ID2, RPL35, MRPL16, SMCHD1, PCMT1, CD44, JAML, EIF3E, CYBA, DYNLRB1, OXA1L, AP1S2, RPS11, MRPS15, CAMP, CREG1, NDUFA1, HNRNPR, ALG8, SLC25A1, PGS1, EIF3I, HNRNPC, CD69, EIF3J, UBE2V2, MIEN1, RPL5, MRPL47, FLNA, CDK11B, CEBPD, TPSD1, GBP1, FIS1, PCBD1, ARPC1B, LRRC42, ATP5IF1, TMEM60, MGST1, MSRB1, CMSS1, TIPE2, CDKN3, CLEC5A, RRM2, NUP205, SMARCC1, CALR, OAT, SEC11C, EMP1, CHMP3, VSTM1, ATP5PO, PGLYRP1, RPL22L1, MMP8, PSMF1, CCR10, RACK1, GPR160, GGCT, EEF1A1, CDK1, WDR36, ANP32B, IRF7, RPL13, CDCA7, S100A4, EIF5A, SMARCD2, SCARB2, ANKRD22, IFITM2, CCDC51, CARD16, SFPQ, PHF5A, AKR1A1, GLB1, XRCC5, MS4A6A, RPL18A, NMRAL1, SLC11A1, CKLF, YWHAG, RPL10A, ACAT2, RPL37, UBE2I, CENPN, FCGR3A, TNFRSF17, ARHGAP15, NASP, DSN1, LGALS1, ZWINT, PIM2, ATP6V1B2, SERPINB2, PSMB9, SERPINB6, TXN, MTDH, TAX1BP1, DEFA3, CD58, NDUFS5, GFI1, ALAS2, TMEM126A, SHKBP1, SON, CSTA, MANF, ACTR3, NAA20, VPS28, EIF2B3, TPST2, LMO4, MIDN, ALKBH7, ANXA5, UBE2J1, PPP1CA, B4GALT2, GOLPH3L, NTHL1, MSRA, CAPG, PDLIM1, PRG2, FAU, ASNSD1, AZU1, LAMP2, FKBP11, CKAP4, CPNE1, MTPN, UCP2, RPL8, PIP4P2, TIMM50, AMD1, NFU1, LAPTM5, MMADHC, AP2M1, CD3D, NUDT21, UCKL1, TRAP1, HAVCR2, IER3IP1, CTSS, DTYMK, TUBB6, RPS17, TFF3, TRA2B, MED4, CD59, REEP3, CDK4, RNASEH2C, COQ4, HSPB1, LSP1, CRELD2, BIN2, PDE6G, ALS2, YWHAE, ALAS1, SNRPE, MT-CO2, CCAR1, ARMCX4, CISD2, NOP16, IFNGR1, STARD3NL, UGP2, CD151, FPR1, UBE2D3, HMGA1, SULT1A1, NDUFS4, FNDC3B, TPD52, H2AZ1, MFSD1, JTB, LMAN1, TMEM219, TACSTD2, MRPS5, ATP5MC1, CTBP1, AURKA, CD47, LSM4, CTSB, HYOU1, TZMP1, CD7, RNF167, CTSG, ERGIC1, YPEL5, WDR54, UBA52, ABT1, TES, CSTB, MDK, YARS1, MIF, SPTSSA, NCK1, MAD2L1, TOX4, ADRM1, CYSTM1, KIFC1, FOLR3, THEMIS2, RPS23, CCND2, ARMC10, E2F3, VAMP5, GZMA, JUNB, MXD1, NFKBIA, SNX5, IFI44L, UTP11, PIGT, DDX59, IFNGR2, TMEM43, MLLT11, TALDO1, TKT, NDUFB9, RCN1, HLA-C, PDIA6, DUSP14, LYAR, KPNA2, DEFA4, PTP4A1, RAB34, SYNGR1, CHCHD4, CENPU, RBM10, SF3B2, KIFAP3, CIB1, NPM3, TSFM, DDIT4, METTL21A, PTPN1, RHOG, TMBIM6, YIPF3, YY1AP1, EIF2S1, S100A6, CUTA, MRFAP1, HPGD, MAPKAPK2, CHTOP, SPI1, GLO1, FAAP20, NDUFB7, GRINA, SLC39A3, TXNDC15, RPL38, COX7A2L, TRAF7, MTCH2, TBCA, SNCA, MATR3, RAE1, TAF7, HSPE1, HACL2, CCDC59, STX11, H2BC5, CD53, RTF1, GCA, ACSM3, IGSF6, SOD1, PPIB, ARG1, RPL19, GIMAP7, ATP6V0B, VAPA, DCPS, RILPL2, TNFRSF10C, PEBP1, LSM7, TIMM10, GPD2, CISH, EBP, MRPS11, TLR2, SKA3, SURF2, ZSWIM7, FBXO7, UBASH3B, TRAPPC1, G6PD, SH3BGRL, TAP1, ARHGEF1, ARHGDIA, ORMDL3, KCNAB2, CHST12, CD79B, DDA1, CMTM2, CYBB, AGA, VMA21, ARF4, STING1, SSBP1, C1QBP, TCP1, HOPX, ADISSP, TIMM8B, RPS16, COX7C, PTPN2, DNAJA1, RBMX, RBBP7, UQCRFS1, MXD3, CLC, NCLN, CAPN2, DNAJC10, RPL23, BUD31, CNN2, NDE1, CDCA4, PPP1R18, MYH9, IGLL5, BEX4, S100A11, FKBP3, NAA10, VKORC1, CCL3, CLEC4A, CDKAL1, MCM7, RABAC1, OSER1, UQCRC2, DHRS9, CEACAM1, CSDE1, NDUFB11, CCDC107, RAC1, PPP5C, BLVRB, PSMC3, CLK1, ARSA, DAP, MAPRE1, BRD9, U2AF2, TRMT112, CCDC43, POLR3K, IP6K2, MORF4L1, RNASEH2A, C3AR1, FTH1, ACTR2, SERPINA1, ARL4A, HBD, AMZ2, PPT1, SUCLG1, RNF13, PNRC1, ARL6IP5, CTBS, GGTA1, MRPS25, PLAAT4, RPN2, PNKD, KBTBD7, RAB31, PPIH, MSRB3, SSR1, SSBP3, RPS20, VMP1, YIF1A, FDFT1, TUBA1C, LAMTOR5, LRMDA, PSMB5, RAB27A, WIPF1, IAH1, ALAD, LITAF, PRDX5, COA8, CFLAR, OLR1, CITED2, COQ7, SVIP, ORM1, KIAA1143, HLA-DRA, PPP1R8, NME1, BCL2L12, SAMSN1, CYRIB, HEXA, TPT1, CA4, EVL, ITM2C, MAPK14, ARHGDIB, ATXN2, ERLIN1, SLC1A5, CXCL8, MGST3, COX14, KLHDC2, H2AC6, TUBA4A, SPATC1L, SQSTM1, TIMMDC1, GLRX, SELL, MANBAL, TSNAX, BPI, FYB1, NAMPT, PRELID2, PYGL, ZNF76, NDUFS3, NHERF2, PPP1R10, PRKAG1, JARID2, AQP9, FDPS, TMEM33, MED24, PADI4, UBE2C, GNLY, XAF1, ARPC4, RPL36AL, SVBP, ACYP1, PEX39, PMEPA1, PPP1R7, CD38, CENPW, DNAJC8, PCBP1, ACTR10, RBM26, TMEM160, ACAA2, RPS24, ESAM, HERC4, VAMP4, MAGOHB, BCAS2, ELOVL1, PFN1, DDX5, S1PR4, DOK2, PPHLN1, ATP5MC2, RCSD1, PDHA1, PNOC, ATP1B3, EAF2, RHOA, POU4F1, RHEX, SF3A3, WDR1, EGFL7, DEK, PTMA, ICAM2, PSMB3, HNRNPAB, SUMO3, EIF2S3, CRIP2, BAALC, FUOM, TIGAR, PSMB7, ARPC2, ARL1, MRPS34, UBXN1, IL2RG, UBE2T, AK2, KIF22, HACD1, MRPL15, ATP8B4, ARLN, TATDN1, SMARCB1, ARL6IP1, FASTKD4, NSRP1, NAGK, TUBB4B, TAGLN2, PLAUR, NIFK, PINLYP, CARD19, MRPL37, PLIN2, MT-CYB, ZNF672, RIPK2, SLC25A6, TSG101, ZNF593, CLEC12A, SDF4, TESMIN, HLA-DPA1, CLTB, PPP1R15A, GADD45A, CDC20, YWHAZ, C15orf61, CIRSR, XBP1, MS4A3, NUDC, SUCLG2, EIF3M, ZBED11, RBPJ, PTTG1, DMAC1, HCST, CFD, SOX15, ANKRD12, TRAPPC2, SMC4, COPS3, CNRIP1, NIBAN1, SLC2A3, UCHL5, MYD88, TTC27, LAMTOR1, FAM117A, TSPAN4, UPF2, IFI35, ITGB2, SURF4, LSM3, SAR1A, HADHA, ADGRE5, PDIA4, IBTK, EXOSC8, CDKN1A, BRI3, RPL4, HSP90AB1, SFXN4, CACYBP, TYMS, DGKZ, GADD45GIP1, LTF, LRG1, GSTO1, APOBEC3G, FBL, LMNA, CDCA8, SCP2, LRRFIP1, CUX1, NUDT1, DRAP1, HCLS1, RPS29, ATP5F1E, SLC45A3, U2SURP, PSMA4, STMN1, PDCD10, ZNF428, EEF1B2, RAB10, CKS1B, RSBN1L, KLF2, HAX1, HSPA5, DDX54, ZBTB44, DNAJC19, MT2A, KLF1, ATP5MF, ARL4C, MACROH2A1, RAC2, AEBP1, RETN, TRAPPC4, GABPB1, LRRC61, UQCR11, CYCS, LYST, BAZ1A, HIBCH, CCS, FABP5, PAIP2, CHPT1, HLA-DPB1, RPL11, FGFBP2, ENSA, CD74, NDUFB6, AHSP, BTG1, FCN1, NCF2, RPS4X, RGS10, NDUFA11, TRH, AKR1C3, SMYD3, MRPL51, RPL30, SRSF7, PAPOLA, RACGAP1, MTMR3, DNAJC15, GIMAP4, DKC1, MYL6B, GRB2, ALG13, MKKS, UPP1, HBB, RTN4, COPG1, ARPC3, NAP1L1, RNF125, PPP1R14A, MRPL23, NSUN5, SRI, SLC25A46, IFT25, PCNA, PCED1A, DNAJC9, MIF4GD, CALHM6, HBM, ATP6V1G1, CDC42EP3, GINS2, GPX4, DARS1, CENPM, CHCHD10, TESC, RPLP1, PARP9, ACAA1, NDUFS8, MDH1, POLR2J, FCGR3B, RTCA, DGCR6L, MLLT10, PTAFR, VRK1, CLIC1, PLP2, RPL36, RNPS1, CASP4, RPS7, DYNLL1, RNASEH2B, MLC1, FKBP1A, NMT1, UBE2E1, RAB13, S100A9, YWHAH, THG1L, RPS26, HSPA8, GABARAPL2, LIMD2, NSA2, PLPP5, HYI, ITM2B, TBCB, SLC38A2, MYDGF, DYNC1I2, C1QTNF4, RPS3, SCO2, RASSF1, P2RX5, HLA-DQA1, HLA-DMA, PCCB, IFIT1, TMEM140, CYTL1, RPL36A, MPV17, IL1B, CALM1, FN3KRP, BNIP3L, RAB30, MOB4, ANP32A, SNRPD1, ZDHHC4, CFL1, C1orf162, RNASET2, ELOC, MYC, RPA3, MRPS21, RPL28, RTN3, YIPF6, ZC3HC1, LYN, RHNO1, MYB, GMPR, PIGC, UBAC2, MS4A2, EPX, RPLP2, NUTF2, BUB3, TBC1D10C, AKR7A2, MLF2, RAB1B, MARCKSL1, HLA-DRB5, VSIR, PHF19, OAS1, TERF2IP, RPL35A, UBE2N, IFIT3, CD48, GRK2, NOL8, CDA, CD3G, COX17, ZMPSTE24, H2BC21, SSBP2, NAA38, GALK2, EVI2B, LTA4H, DNAJB11, AZI2, FCER1G, PHF23, IFRD2, TMEM214, EPCAM, TRAPPC2L, CAMK2G, NPM1, FLYWCH1, BCL2A1, ECHDC1, SLC35B1, RFC5, PTPRC, HIKESHI, MFF, POLR2C, PRG3, IFITM3, MBOAT7, VIM, SSR3, COPS5, TPM4, CALCOCO2, IGFBP7, TOMM40, ATM, PAICS, APMAP, EIF1, MAT2B, H1-2, LRRK2, RPL29, RAD23A, WDR46, SEC22B, ADK, MPST, WIPI1, HHEX, KIAA0319L, KDM5B, PSMA5, DOK1, ILF2, TPSAB1, MAP1LC3B, BST1, RAP1B, TFPI, ZNRD2, PSMB6, SLC39A4, MRPL24, RPS8, BIRC5, RPL39, C1orf21, SDHD, VBP1, CDKN2D, TPO, CETN2, PSMA3, BTK, TMBIM4, SEC62, HNRNPDL, RPS15, IGLL1, POLR2I, GZMB, CD9, TBC1D15, STXBP2, AURKB, SURF1, MRPL34, C12orf57, ERP29, EBNA1BP2, CRBN, MTLN, BUD23, TPSB2, LXN, SLC25A37, RPL13A, CAP1, SNRPA1, C12orf75, RPL10, DNTT, C16orf54, USP10, ATP5MG, EMB, DECR1, ANAPC13, DDX55, TYMP, EI24, JPT1, HEBP1, POLR3D, ISG15, GMNN, MRPL18, DNAJB9, NDUFS6, DDX39A, PREPL, SKAP2, HLA-DRB1, TGFB1, NOP58, CD82, SUSD3, TMEM256, CENPK, NT5C3A, LYZ, TMSB4X, GPS1, NDUFB1, RPL27A, LMNB2, PTDSS1, NHP2, ELANE, MCUB, NOP56, MDN1, RANBP1, MRPS31, SERPINB10, TPM3, RHOC, NKG7, ANXA2, RBM3, RBM42, BIRC3, CEBPE, NUSAP1, ZFAND5, MCUR1, RAD51AP1, MRPS16, RPIA, BTF3, ACTN4, FBXL15, TK1, TUSC2, CYB5A, GLIPR1, XRCC6, SS18, CSF3R, RAB7A, DOCK2, CYB5B, ZNF280D, FGFR1OP2, UXT, ACTL6A, RPL21, RPS5, PHF3, UNG, AASDHPPT, UBE2J2, ANXA3, CNPY2, CEACAM6, ISG20, CKS2, MT-ND3, TIPRL, TIMP1, PPDPF, ALOX5AP, TXNL1, SQLE, GNA15, ITM2A, MCEMP1, P4HB, PIAS1, SNAPC5, CCDC86, HLA-DQB1, HMGB3, PIWIL4, CEP20, RPL18, PSME2, CARHSP1, EMP3, MRPL13, EFTUD2, SNUPN, LAPTM4A, CA1, GPX1, ERGIC3, RTCB, CPA3, PSAP, IFI27, CAT, TSC22D3, RRAGA, POU2AF1, HP, TMED3, RPUSD3, GTF2A2, NUDT5, ITGAM, QPCT, GBP2, BOLA3, HNRNPA0, NQO2, PRSS21, SLC25A5, CTSC, HMGB2, S100A12, FCGR2A, DDX17, UQCC2, S100A8, RASGRP2, RPS13, DERL3, ACTG1, UQCRQ, ZCCHC17, RNASE3, HBA1, LPCAT1, FASTKD2, ITGB3BP, TNFAIP8, SH3GLB1, GZMH, PLAC8, UQCR10, NFE2, PSMD3, SELENOK, ACSL1, LGALS3, PDF, ARPC5, KLF6, PIGH, EPRS1, FAM107B, COTL1, HBA2, PYURF, NT5C, HLA-B, ZYX, UBE2F, SEC61G, RPL12, PET100, FGL2, LDHA, BLOC1S1, PRPF3, MPO, XPC, MCL1, CXCR4, RRP7A, PLSCR1, SRSF2, POLD2, SUMO2, CCDC85B, HMBS, DHRS7, LTB, NTPCR, CD68, HLA-E, RGCC, DIAPH1, BLVRA, ZNF195, ABTB1, DCK, DBI, GDI2, STAT2, RAB1A, MRPL27, VAMP8, STX7, DUT, GBP5, RPL7, LGALS9, INKA1, MYOM2, UBE2D2, IKBIP, SLC2A4RG, STAM, RUSF1, HSPD1, TLE5, POP5, NDUFAF2, SRP68, TMEM258, RPL32, TCN1, LEPROTL1, PAPSS1, GTF3C6, TMSB10, ATP2B1, OAZ1, SDHC, GNAI2, MRPL1, DERA, EEF1D, IL5RA, RBM39, HP1BP3, NUP214, FARSA, PYM1, N4BP2L2, RGS2, ALDH18A1, VDAC1, MRPL45, SQOR, OSCAR, SARAF, YWHAB, MRPL57, BCL2L2, RGL4, HERPUD1, TRIR, IFITM1, CAV1, RNF115, MYL12A, TMBIM1, NDUFA2

Column: 13045_2020_941_MOESM14_ESM.xlsx-P12-Unnamed_0
Caption: BMMCs. We used Microwell-seq on three healthy donors and established the analysis pipeline (Fig. S**1**)  Additional file 14: Table S1. Marker genes of individual t-SNE map
Genes (448): POLR2K, FTH1, HSP90B1, RPL9, UBE2C, NUSAP1, IFITM2, PSMA4, CD63, TSPO, RPL18A, RPL22, EVI2B, PSENEN, NUP214, VAPA, UBB, TPM3, MRPS14, CAPG, SVIP, RPL12, UBE2A, CITED2, TPP1, GNLY, SERF2, SRSF3, FOS, POLR3K, AHSP, AGR2, PRDX3, RHOG, NDUFB1, GSTP1, PCLAF, ZNHIT3, RPL31, BRIX1, PGLYRP1, SMIM24, MMP9, CCL5, RAN, ATP5MC2, TMBIM6, HSPD1, RPL23A, PRDX1, NCF4, LSP1, SSR3, CD9, HBB, RPS3, SRGN, ETFB, ARG1, CEACAM8, NDUFA2, MTDH, DNAJA1, TUBB, S100A8, FKBP1A, HSPA5, BPI, VDAC2, MT-ND1, RHAG, PRTN3, GLO1, S100A6, SELENOP, UBE2N, ATP6AP2, RPL8, ACTR2, CRISP3, CKS1B, PPBP, CDA, CAT, PSMD4, CDKN3, SMC4, PLSCR1, MKKS, HLA-DRA, RPL36A, SRP9, MSN, CNIH4, PCMT1, OAZ1, LSM4, RHEX, UROD, CA1, TMEM123, RAB31, BIN2, AP3S1, PSMA3, HLA-DPA1, STMN1, GYPC, SPARC, RPS18, ARL6IP1, CD59, CD99, RPL7, CFL1, ANGPT1, CCT3, NDUFS5, ZFP36L2, DDX18, GLRX, ATP5PD, KYNU, ARLN, RPS15A, ROMO1, ITGB2, EXOSC8, GCA, TUBA1C, SUMO1, H2AZ2, RNASE2, TMED9, CHCHD7, S100A9, CXCR4, PRDX5, MDH1, NDUFC2, MRPL42, RNASEH2C, HLA-DRB1, SIVA1, HACD1, CCNI, CSTA, UPF2, DEK, GYPB, CCNB1IP1, CHI3L1, LYZ, PA2G4, CLEC12A, RETN, BTF3, CD82, CD24, TIMM10, PSMB8, C1orf162, DAD1, LTF, RGL4, CEACAM6, RPS27, ELF1, VIM, PFDN5, CALM1, SNRPG, NUCLEOLIN, ESD, BLVRB, GAPDH, S100A12, CYSTM1, ILF2, CD302, ALOX5AP, MYB, HNRNPU, PEBP1, SLPI, HMGB1, RNASEH2B, NFE2, TNFSF13B, MGST3, PADI4, LBR, ACTB, GNAI2, TKT, COPE, ATP5MC1, CENPW, ELANE, BCL2A1, EID1, LAPTM4A, CLC, RPS2, LAPTM5, ZCCHC10, SMDT1, RAB13, CYCS, FYB1, CST7, HMGN1, MRPL3, MZT2B, GNAQ, MYDGF, RSL1D1, AKR1C3, UFC1, MRPL24, JPT1, HNRNPA2B1, STING1, ABRACL, NHP2, LCP1, CKLF, LGALS1, TUBA1B, CD52, LSM6, RPA3, LTA4H, NSMCE1, RPF2, COX8A, HBA2, ANAPC11, SEC61B, EAF2, FLT3, CTSS, IFI6, FKBP2, RPL10A, OLFM4, SUMO2, CD44, HBD, TMSB4X, LSM8, CLIC1, PFDN4, ARMH1, RBMX, ENO1, RPL21, HEMGN, SSR4, P4HB, PCNA, TPT1, MYH9, QPCT, H2AZ1, SON, COTL1, HLA-A, RPS15, AURKB, ANXA1, MPO, SNRPF, CAPZA2, CANX, EVI2A, DUT, PYGL, MAD2L1, SRSF1, GTF3C6, MMADHC, PPIA, CCT5, HBM, ASAH1, SNRPB, CMC2, PLP2, LST1, CST3, ARPC2, NDUFB9, MSRB1, RPL13, HLA-B, MTPN, LSM5, PKIB, HNRNPA1, HLA-DPB1, CCT6A, SNRPA1, SEC61G, UFM1, ARL6IP5, GDI2, SOD1, RNASE6, CTSG, PKM, HBA1, ATP5F1E, RPL34, GNAS, GRN, MNDA, RTN3, RPA2, CTSD, RGS2, SERPINB1, MT-ATP8, HPRT1, MAN1A1, CARD16, STOM, TRA2B, RPL29, RAE1, PDIA6, ACTN1, UQCRB, EMP3, SOX4, GLIPR1, GTF3A, ARPC5, NME1, SLC25A5, RPL10, CD53, CDK1, IL1R2, PRDX2, CAMP, S100A11, MYL6, FCER1G, LDHA, HMGB2, PLAC8, MRPL22, SNRPD1, CKS2, NUCB2, MYL12A, RPS12, SRSF11, TFF3, HPGDS, SELL, BLOC1S1, AZU1, PSMD6, MRPL33, MS4A3, SELENOW, CENPU, RNASE3, APMAP, PLBD1, DDX17, PSMA5, SLIRP, FCN1, HLA-E, MT2A, CALM2, CCNB1, PPIH, ANP32A, TMEM126A, PPT1, BUB3, PTTG1, RPL36, DEFA4, CPNE3, TENT5A, CAP1, FXYD5, CALM3, MMP8, HACD4, S100P, PARK7, CDC42, AURKAIP1, FCGR3B, CA2, SVOPL, GLA, IGFBP7, RPL18, CSTB, ARHGEF6, DYNLT1, TYROBP, AIF1, COPS3, GPX4, RAC2, DDX39A, CCNB2, PSME2, PSMC2, MRPL21, ATP8B4, PGK1, EMB, NKG7, MACROH2A1, YBX1, SRSF7, ACTR3, DBI, MDK, SDCBP, CD74, BTG1, GPX1, ERH, CCND3, ANXA3, DEFA3, FPR1, ACTG1, UBE2L6, RPL26, ELOC, HSPE1, TIMP1, NUCKS1, DNAJC19, AP2S1, HSBP1, SAT1

Column: 13045_2020_941_MOESM14_ESM.xlsx-P12-gene
Caption: BMMCs. We used Microwell-seq on three healthy donors and established the analysis pipeline (Fig. S**1**)  Additional file 14: Table S1. Marker genes of individual t-SNE map
Genes (446): GAPDH, ANAPC11, CMC2, VIM, LBR, HEMGN, SVIP, OAZ1, RPF2, HSP90B1, HLA-DPA1, PSME2, DNAJC19, HLA-E, PPIH, TUBB, CD52, UQCRB, DUT, PCNA, ATP5MC1, MACROH2A1, CA2, SRGN, MMP9, GRN, MDH1, TIMP1, MNDA, RPL23A, CCT5, CST7, ATP6AP2, DEK, FCN1, FXYD5, PEBP1, LAPTM5, RNASEH2C, SUMO2, BTF3, ETFB, DNAJA1, CRISP3, ARPC5, GLA, S100A6, PSENEN, NDUFB9, MYB, HPGDS, CLEC12A, FLT3, CLIC1, PSMA5, CCL5, CD82, PPIA, BRIX1, CD53, HBA2, CKS1B, PRDX5, SON, PPBP, ACTR2, UBB, NDUFB1, PSMB8, RGL4, FKBP2, TNFSF13B, RPS12, ELOC, CTSD, DDX17, CALM3, TIMM10, SIVA1, STING1, FCGR3B, CSTB, SDCBP, TPM3, HBB, ARMH1, TMSB4X, MRPL24, LCP1, SVOPL, PFDN4, DAD1, HMGB2, MYDGF, MYL12A, UFM1, AKR1C3, GNAS, RTN3, MT-ND1, LTF, NDUFS5, RPA3, COPS3, EXOSC8, BLOC1S1, S100A12, APMAP, ESD, MRPL42, MSN, CEACAM8, SNRPG, SEC61G, SLPI, HMGB1, VDAC2, CEACAM6, FKBP1A, MAD2L1, EMP3, RNASE2, PDIA6, IFITM2, CITED2, ABRACL, CDA, ACTG1, PARK7, HNRNPU, IGFBP7, GTF3A, CAT, TMED9, KYNU, ATP8B4, NUCKS1, RNASE3, RPL21, CD302, GNAI2, H2AZ2, CD63, PSMD4, GDI2, RPL29, MYH9, EID1, ASAH1, CHI3L1, CENPU, CALM2, PGK1, LSM4, CCNI, MMP8, PLBD1, PRDX1, POLR3K, TPP1, NUSAP1, TFF3, RPL36A, FYB1, TUBA1B, NDUFC2, TENT5A, PKM, PRTN3, CTSS, GNLY, HSPD1, CD99, CFL1, RPL26, ATP5F1E, HLA-B, RPL18, NUCB2, LSP1, CDK1, FTH1, CNIH4, ENO1, RAC2, SSR4, NME1, CSTA, RPS3, LYZ, ATP5MC2, PSMA3, CD74, MKKS, UROD, ARG1, MRPS14, HLA-A, SNRPF, RPS27, ANXA1, RGS2, RPL22, COTL1, PPT1, MRPL22, SMDT1, PLP2, MRPL33, S100A8, CAMP, ARHGEF6, SMIM24, ZFP36L2, CENPW, CYSTM1, SRSF7, ALOX5AP, S100A9, TMBIM6, IL1R2, PGLYRP1, ATP5PD, CAP1, YBX1, AURKAIP1, ARPC2, PSMA4, RPL7, CCNB1, PSMD6, MAN1A1, BCL2A1, UFC1, PA2G4, PCMT1, SRSF1, S100A11, NUP214, CAPG, NFE2, ANP32A, TPT1, GPX1, SELL, GNAQ, PLSCR1, MMADHC, HNRNPA1, CCT6A, FOS, RHOG, HMGN1, GYPC, HLA-DRB1, IFI6, RAB13, DDX18, SOX4, RSL1D1, CCNB2, ARLN, NSMCE1, PRDX2, CA1, RHEX, BLVRB, CTSG, ZCCHC10, EMB, PTTG1, CYCS, HSPE1, CCT3, AHSP, RPL36, SEC61B, CKLF, PSMC2, S100P, PYGL, RPL12, TKT, CD59, NHP2, RPS15A, CPNE3, ERH, HACD4, NDUFA2, LGALS1, MT-ATP8, CKS2, LDHA, MDK, ARL6IP5, SRSF11, HNRNPA2B1, NUCLEOLIN, UBE2C, BIN2, LSM5, QPCT, SAT1, OLFM4, CANX, GCA, RPL34, RPS18, PKIB, UBE2L6, FPR1, SLIRP, ELANE, RPL10A, CXCR4, MT2A, RAE1, ARL6IP1, ITGB2, HBD, TMEM123, RETN, SNRPA1, MPO, COX8A, LST1, LAPTM4A, STMN1, RPS15, MZT2B, ZNHIT3, RPL8, CCNB1IP1, GYPB, PLAC8, MYL6, NKG7, TSPO, DEFA3, SUMO1, RPL18A, EAF2, HLA-DPB1, CDC42, CLC, RPL10, SMC4, AZU1, CAPZA2, SELENOW, C1orf162, TMEM126A, MTPN, AURKB, SSR3, EVI2A, CD24, SPARC, H2AZ1, HPRT1, DEFA4, AIF1, TRA2B, ACTR3, LSM6, GLRX, RNASEH2B, STOM, UBE2N, JPT1, HBA1, RPS2, FCER1G, PRDX3, MGST3, AGR2, DBI, POLR2K, DYNLT1, RBMX, CDKN3, UPF2, ANGPT1, RAN, P4HB, BTG1, MRPL21, GLO1, NCF4, SELENOP, EVI2B, ROMO1, BUB3, HSPA5, ILF2, PADI4, HSBP1, DDX39A, CHCHD7, SRP9, CARD16, TYROBP, ANXA3, HBM, BPI, VAPA, MSRB1, SNRPB, ACTB, RPL13, RPL9, PCLAF, TUBA1C, LSM8, HLA-DRA, PFDN5, GLIPR1, CD44, RNASE6, HACD1, RAB31, AP3S1, SRSF3, AP2S1, GTF3C6, GSTP1, UBE2A, CST3, MRPL3, SERPINB1, COPE, MS4A3, SOD1, CCND3, LTA4H, ELF1, MTDH, SERF2, RPL31, CALM1, GPX4, CD9, SLC25A5, SNRPD1, ACTN1

Column: 13045_2020_941_MOESM14_ESM.xlsx-P13-gene
Caption: BMMCs. We used Microwell-seq on three healthy donors and established the analysis pipeline (Fig. S**1**)  Additional file 14: Table S1. Marker genes of individual t-SNE map
Genes (518): TMEM258, APMAP, S100A12, TMSB4X, LTF, TMBIM6, NARF, XBP1, RPLP1, HMGB2, RPS3A, HAGH, CD63, MPC2, P4HB, CLEC12A, EEF1D, HEMGN, S100P, MT-CO1, ASAH1, ARG1, GLRX, HINT1, TOMM7, NDUFA6, GAPDH, RPS15A, S100A11, DBI, HOPX, TXNL1, FCER1G, RPS13, ATP5MG, RPS27A, PSMB3, RAD23A, FKBP11, RPL7, SON, KRTCAP2, COMMD3, EEF2, FAU, HSP90AB1, ABRACL, RPL21, PSMA7, SELL, CCNDBP1, AZU1, RPL4, SDCBP, IL2RG, RPL13, RGL4, RPL3, NDUFA3, EVI2B, RPS2, MT-ATP6, GSTP1, ARPC1B, RPL37A, AHSP, MT-ND1, HSP90B1, NDUFA13, COX7C, SLC25A5, RPS7, RPS4X, STMN1, PFDN5, DYNLL1, ATP5MC2, MT-ND2, STOM, RPS16, ACTR3, CAT, GYPA, RPL18A, PSMB6, SOX4, CD24, VIM, RPS29, TPT1, RNF224, HMGN2, EMC3, RTN3, PRDX4, CHMP2A, NAP1L1, HLA-B, CD3D, NAA38, TMEM59, PGLYRP1, YWHAB, CAP1, RPL23, ARPC3, PCNA, MZB1, RPS14, APRT, RAN, TMEM14C, MT-ND3, RPL28, SLC25A37, OLR1, ROMO1, TSC22D3, UCP2, C1orf162, SNRPD2, ALDOA, SLC25A39, COX17, MNDA, CD59, MT-ND5, POMP, HSPE1, CAPG, RPL35, SELENOM, HP, ITM2B, TRAPPC1, H3-3B, IGFBP7, HBA1, ANAPC11, RPLP0, FKBP1A, SUMO2, HBB, SNRPG, PSAP, CAPZB, RPL41, OAZ1, MYL12A, EEF1A1, NCOR2, SRSF5, BPI, RPS28, IFITM3, LTA4H, HNRNPK, SPINK2, ATP5IF1, CARD16, RAB27A, ATP5MF, LAMTOR1, SOD1, SRI, ENY2, RPS15, TMBIM4, EEF1B2, MGST1, MSRB1, GFUS, SNCA, EIF4A2, S100A4, RPL29, TUBB4B, HMGN1, MRPL33, IFITM1, ATP5PF, GLUL, PLEK, ACTB, NFE2, RPL38, FXYD5, RPL32, RPL15, IGLL5, CFL1, HNRNPA1, HSPA5, RPL14, HERPUD1, ANXA3, MPO, RPS19, PFN1, ATP5MC3, AIF1, ITM2A, RPL18, UQCRQ, ARPC5, RPL36A, LSM3, RPL26, RPL13A, RPS21, AP2S1, MIMS2, RPS10, CSTA, TYROBP, NCOA4, CCNI, RAB31, SERPINB1, NACA, RPS25, PTMA, RPL5, PEBP1, RETN, MT-CO2, CST7, CALM2, RPS6, FBXO7, H2AZ2, POLR2L, MIF, CA2, PPT1, CSF3R, EIF3E, PCMT1, SNRPE, PET100, ATP5MC1, GABARAPL2, MORF4L1, PLAC8, PABPC1, GRN, LUC7L3, MT-ND4, HBA2, RHOA, PRDX5, NDUFB2, LAMTOR4, LDHA, ARPC2, SPCS2, PRDX2, B2M, PCLAF, S100A8, ZNF706, BLOC1S1, SEC11C, GSTO1, IDH2, RPS3, RPL27, RPL31, ISG20, DAZAP2, BSG, BTG1, PDIA6, GMFG, PPDPF, ITM2C, MMP8, NEDD9, COX6A1, CALM3, HBD, YBX1, BIRC3, IFITM2, RPS9, RPL10, ALAS2, NOP10, RABAC1, ZFP36L2, H1-0, PLPP5, SNX3, RPS23, IL32, RPL30, CD74, UBB, DEFA4, GCA, KLF1, NUSAP1, MICOS10, H4C3, IRF2BP2, RHAG, TMEM123, PDIA3, RPL27A, FPR1, SRGN, ANAPC16, RPS12, CTSG, CYSTM1, FCN1, CTSD, RPS17, RPL37, RNASE2, RGCC, CKS1B, BLVRB, EIF1, GNAS, ITGB2, CHCHD2, NKG7, VPS29, RPL12, COX8A, NDUFB11, PRTN3, RPL22, GNG5, TUBB, COXFA4, CDA, S100A9, RPL39, SUB1, SLPI, ACP1, RPS8, ELANE, TMED9, FECH, RPL36, RPSA, CD37, CA1, FKBP2, TALDO1, SH3BGRL3, RPL24, NPC2, SSR4, TMSB10, PRR13, TMEM14B, RPL10A, RPL23A, CDK1, PSME1, PPIA, HBM, MYDGF, ISCU, COX5A, FTL, CALR, RPS24, SEC61B, PGK1, ATP5F1A, SKP1, RPL34, PCBP1, RSL1D1, PKM, LYZ, RFESD, SSR3, SYNGR1, HCST, CAMP, ATP5F1E, UBA52, QPCT, TNFRSF17, ALOX5AP, TKT, NDUFS5, RGS2, ARL6IP1, SLC4A1, AP2M1, PARK7, GYPC, TSPO, HNRNPA2B1, SLC25A6, RPL11, TXN, LCP1, CNBP, H2AZ1, CD82, EPB42, PNISR, GYPB, CORO1A, RPS5, RPL19, UROD, MCEMP1, COX7A2, CYBB, METTL9, LAPTM5, SVIP, STMP1, UQCR11, NDUFB9, ACTG1, RPS27, CFD, CYBA, EIF5B, HLA-E, HMBS, MT-ATP8, SLC2A1, ARLN, PLBD1, ENO1, NDUFB1, TUBA1B, RHCE, HNRNPC, SELENOK, CFLAR, NDUFB8, BTF3, TCN1, RPS27L, LST1, RPN2, LMAN2, CD164, MRPL51, TPI1, RPL7A, HLA-A, DEFA3, PTTG1, CTSA, CD52, SPCS3, SPCS1, CKS2, CUTA, RPS18, CISD2, ATP6V1G1, MT-ND4L, LAMP2, NUCB2, PSMB7, SRP14, LTB, RPL8, DERL3, MYL12B, NPM1, S100A6, CEACAM8, HCLS1, SERF2, COMMD6, CLIC1, DDX5, RPS11, RACK1, CRISP3, COPE, MYL4, RBX1, CLU, RPL35A, COX7A2L, ATP6V0E1, RPL9, LSP1, ARHGDIB, ANXA1, PYCARD, EMB, PLSCR1, JCHAIN, COX7B, CALM1, MS4A3, GUK1, MGST3, PPIB, HLA-C, UBC, VAMP8, RPS20, RPLP2, MYL6, GPX4, RPL6, TMA7, SMIM1, LDHB, FTH1

Column: 13045_2020_941_MOESM14_ESM.xlsx-P14-Unnamed_0
Caption: BMMCs. We used Microwell-seq on three healthy donors and established the analysis pipeline (Fig. S**1**)  Additional file 14: Table S1. Marker genes of individual t-SNE map
Genes (132): CFL1, ITM2A, PLAC8, HMGN2, POLR2J, NDUFC1, GNG5, RANBP1, EIF5A, RHAG, RHCE, SRSF3, HNRNPA2B1, BLVRB, RPL39, DERL3, COX7A2L, BNIP3L, SPCS3, ELOC, SNRPG, NUCB2, HDC, EXOSC8, HBG2, ALOX5AP, LCP1, COX6A1, DUT, SLC25A37, BANF1, RPL10, TMEM14B, HIGD1A, IFITM2, MIF, TIMM8B, EDF1, CA2, ANP32B, PTMA, TXNL1, CFD, IFT25, BTG1, PDIA4, SLC25A51, NPC2, CLU, GUK1, MPC2, RAD23A, TPSB2, PTTG1, RPS27L, HSPE1, NUSAP1, SAT1, SRP9, PPIB, RPL29, HLA-A, SUMO2, CBX3, UBE2C, ARPC5, CA11, SLC25A39, TMSB4X, GYPB, PDIA6, NANS, TMED9, CNIH4, MT2A, MRPL27, BOLA3, SLC4A1, HSPA5, TUBB, TCN1, RPL12, PRR13, ATRAID, PPIA, RACK1, GYPA, FCER1G, ACP1, PDIA3, MICOS10, HEMGN, RPS8, SNCA, TMBIM6, SOD1, HMBS, LGALS1, CLCN1, CAPG, SRGN, EIF1AY, LMAN2, PCLAF, ETFB, CSF3R, HMGN1, MGST3, CDK2AP2, CKS1B, VPS29, EIF2S2, NDUFB1, S100A11, UCP2, ITM2B, UBB, DBI, UROD, ARPC2, CALR, ANP32A, ELANE, CDKN3, CALM3, CACYBP, COXFA4, ALAS2, RGS2, HLA-E, FBXO7, ILF2

Column: 13045_2020_941_MOESM14_ESM.xlsx-P14-gene
Caption: BMMCs. We used Microwell-seq on three healthy donors and established the analysis pipeline (Fig. S**1**)  Additional file 14: Table S1. Marker genes of individual t-SNE map
Genes (160): DERL3, HMGN1, MRPL27, ELANE, MIF, HBA2, ANP32B, EIF1AY, PTMA, ALAS2, PLIN2, CDK2AP2, TUBA1B, ALOX5AP, ARPC5, HSP90B1, HMGB2, HBM, NUCB2, CLU, PDIA4, GYPC, COX8A, LMAN2, HIGD1A, ARPC2, TMED9, RPL39, TPSB2, GYPA, NDUFC1, CFL1, RACK1, FBXO7, SRSF3, TMSB4X, CKS2, DUT, HSPA5, ARL6IP1, GNG5, NANS, TMBIM6, NPC2, HBA1, DBI, BTG1, LGALS1, CALR, RPS8, HSPE1, PRDX2, RPS27L, VPS29, UCP2, SPCS3, TCN1, CALM2, UBB, SOD1, LCP1, TIMM8B, ITM2B, COX6A1, CLC, PRDX3, COXFA4, CACYBP, SRP9, BNIP3L, RPL29, SUMO2, EIF5A, EDF1, CNIH4, CBX3, HSP90AA1, ATRAID, PTTG1, UROD, CA1, COX7A2L, MPC2, ANP32A, H2AZ2, HMBS, CSF3R, RHCE, EIF2S2, CALM3, RANBP1, SLC25A39, GUK1, PPIA, HMGN2, H2AZ1, SNCA, TXNL1, POLR2J, SLC25A5, TMEM14B, IFITM2, RPL10, ILF2, HDC, IFT25, CFD, HLA-E, SAT1, RAD23A, EXOSC8, RAN, CKS1B, CDKN3, BOLA3, MICOS10, HBB, HEMGN, RPL12, HMGB1, NUSAP1, MGST3, PDIA6, UBE2C, GNLY, PLAC8, SLC25A37, PCLAF, ITM2A, ETFB, SLC4A1, NDUFB1, FCER1A, PPIB, RGS2, AHSP, MT2A, CPA3, FCER1G, CAPG, ELOC, HBD, HBG2, CTSG, ACP1, S100A11, HLA-A, STMN1, BANF1, SNRPG, RHAG, CA2, PRR13, GYPB, TUBB, HNRNPA2B1, BLVRB, PDIA3, FTH1, SRGN

Column: 13045_2020_941_MOESM14_ESM.xlsx-P15-Unnamed_0
Caption: BMMCs. We used Microwell-seq on three healthy donors and established the analysis pipeline (Fig. S**1**)  Additional file 14: Table S1. Marker genes of individual t-SNE map
Genes (145): APMAP, RPL18, HMGN1, RPS23, HLA-A, ROMO1, EVI2B, H2AZ1, NKG7, ARG1, HBB, RPL31, TRMT112, FOS, CALM1, OST4, MYL12A, ARPC5, TPSAB1, CYSTM1, RPS25, LDHB, HBM, SEC61B, TMBIM6, UBB, RHEX, SLPI, RPL14, RNASE2, GNG5, PGLYRP1, CAT, CAMP, HLA-DPA1, SERPINB11, XBP1, PSMB7, BCL2A1, PSME1, BPI, BEX1, ALAS2, FCGR3B, S100A10, CORO1A, SNX3, CD24, CDA, MMP8, LMO4, NUCB2, ATP5MC3, BNIP3L, CEACAM6, ANXA11, S100A11, CLEC12A, CCL5, RPL7, CFL1, PSAP, CD74, CSTA, FCN1, TMEM258, SAT1, HBA1, GCA, RAC2, SPCS1, BTG1, DAD1, RETN, GLRX, STXBP2, CD52, ALOX5AP, RPL32, TSPO, SEC11C, RPL36AL, LCP1, NDUFB11, ACTG1, DERL3, MYL6, FCER1A, CD177, HMGB2, PSME2, LCN2, RPL18A, PPIB, HP, JCHAIN, LTF, HLA-DPB1, HLA-C, HSP90B1, CTSS, ITM2C, P4HB, PRDX4, SSR3, CPA3, ISG20, IFITM2, RPS3, CA1, HMGN3, HLA-DRB1, CNRIP1, SOX4, RPS16, RPS8, CSF3R, TCN1, OAZ1, DEFB1, LST1, RPS29, EEF1D, LGALS1, RPS6, SPCS3, RPL3, VAMP8, HPGDS, ANXA3, NDUFB9, HBA2, HINT1, HLA-DRA, NPC2, RHAG, RPL13A, CTSG, COX4I1, CAP1, MRPL16, RPL12, TPSB2, SSR4, MZB1
